Paper: PMC9076849
Source: Rummagene, which extracts columns of genes from supplementary tables. Genes are given as human symbols even where the study used another organism, and not in the table's order.

Column: 41398_2022_Article_1959.nxml--Gene_name
Caption: overlapped between multiple brain regions. Therefore, the less conservative significance threshold of FDR < 0.**2**  Top 5 differentially expressed genes in caudate nucleus, putamen, and ventral striatumTTLL4GATA2CNOT10CDHR3SLC26A5DESEPHB4SYNGR2EDEM2MRI1CLPBARHGEF15CHRNA9MTRNR2L10ANKUB1
Genes (14): ANKUB1, ARHGEF15, CDHR3, CHRNA9, CLPB, CNOT10, DES, EDEM2, EPHB4, GATA2, MRI1, SLC26A5, SYNGR2, TTLL4

Column: 41398_2022_1959_MOESM8_ESM.xlsx-S11-Unnamed_2
Caption: group: <20 g/day. Descriptive information can be found in Table 1 and Supplementary Table **S1**  Supplementary Tables
Genes (11): BRD2, C8orf34, DYNLT1, ERMAP, FAM229B, HIPK3, IP6K2, KLHL7, PFKFB3, SAC3D1, TMEM102
